Paper: PMC5023113
Gene lists read by software from the paper's tables and supplementary files (Rummagene). Names were converted to human gene symbols, whatever the organism studied; row order is not kept.

Column: pone.0162522.s001.docx-0-Abbrev
Caption: observed, apoptotic cell death also increased with increasing Ni (II) concentrations (Fig A in **S1 File**)  Fig A: Representative fluorescence photographs of BEAS-2B cells stained with Hoechst (upper-panel) and Phalloidin (lower panel) dyes. Fig B: Representative 2-DE gel images of control and BEAS-2B cells treated with 100 μM of Ni (II). Fig C: Ni (II) increased MT-2 expression in BEAS-2B cells treated with 30 μM and 75 μM of Ni (II). Table A: List of the differentially expressed pro-teins identified from BEAS-2B cells treated with Ni (II) at 4 concentrations. Included are all pro-teins altered by at least 1.2 fold in expression and detected with a FDR of less than 0.15 to elimi-nate false positive proteins. Table B: Comparisons of the top diseases and disorders, molecular and cell functions, canonical pathways and toxlists in BEAS-2B cells treated with 30, 60, 75 and 100 μM of Ni (II).(DOCX)  Click here for additional data file
Genes (9): CCT5, PRDX3, TUBB, IMPDH2, GAPDH, UCHL1, COX5A, UQCRFS1, CLIC1

Column: pone.0162522.s001.docx-1-Abbrev
Genes (13): PPA1, P4HB, GSTP1, PRDX6, ACADM, PRDX2, PSMA5, CLIC1, ALDOA, HNRNPH1, TPM4, HBB, ARHGDIA

Column: pone.0162522.s001.docx-2-Abbrev
Genes (34): PHGDH, COX5A, SRSF1, LMNB2, P4HB, HNRNPK, HNRNPH3, HBB, PPA1, ENO1, ANXA2, IMPDH2, STIP1, YWHAZ, STOML2, TPT1, UQCRFS1, PRDX6, TUBB, TBCA, RUVBL1, ACADM, ANXA11, LMNA, EEF2, KRT8, PRDX2, CLIC1, ENO2, GSTP1, PDIA3, HNRNPH1, ALDOA, KHSRP

Column: pone.0162522.s001.docx-3-Abbrev
Genes (55): PHB1, YWHAZ, CLIC1, COX5A, HSD17B10, HNRNPL, LMNB2, PDIA3, KHSRP, TUBB, ACADM, IMPDH2, SRSF1, TBCA, PSMB3, RUVBL1, NME2, TPM3, ANXA11, STIP1, FSCN1, PURG, CAPG, PGAM4, TUFM, ACTG1, KRT18, TPI1, TRAP1, ALDOA, STOML2, FUBP1, P4HB, EEF2, FLOT1, ENO2, KRT2, ARHGDIA, KRT8, PRDX6, PPA1, HNRNPK, HNRNPH3, ENO1, TPM4, ANXA2, LMNA, DNAJB11, HBB, KRT7, GSTP1, PHGDH, HNRNPH1, VIM, PRDX2
